Paper: PMC10722172
Source: Rummagene, which extracts columns of genes from supplementary tables. Genes are given as human symbols even where the study used another organism, and not in the table's order.

Column: fimmu-14-1268854.nxml--Receptors
Caption: of MERS-CoV. Besides these receptors, other molecules facilitate the attachment of these viruses ( **Table 1**)  Receptors of SARS-COV-2ACE-2AXLCD147DC-SIGNGM1GRP78Heparan sulfate proteoglycansL-SIGNNRP1SIGLEC1TIM-1
Genes (8): HSPA5, AXL, NRP1, BSG, HAVCR1, CLEC4M, SIGLEC1, CD209
